Gene lists read by software from the paper's tables and supplementary files (Rummagene). Names were converted to human gene symbols, whatever the organism studied; row order is not kept.

Genes (5): BCL9, CTNNB1, GAPDH, SOX2, WNT2B
Column: 12885_2018_Article_4300.nxml--Gene
Caption: The method has been described previously [**1**]  The primer sets for qRT-PCR performed in this studyBCL9CTNNB1SOX2WNT2BGAPDH

Paper: PMC5879562
